Source: Rummagene, which extracts columns of genes from supplementary tables. Genes are given as human symbols even where the study used another organism, and not in the table's order.

Genes (658): ABCB6, ABCF1, ABHD16A, ABT1, ACAD9, ACOT7, ACTR1A, ADPRHL1, AEN, AGBL5, AIMP1, ALG1, ALG3, ALG8, AMZ2, ANAPC11, ANKRD2, ANO7, ANP32A, ANP32B, ANXA9, AP2M1, AP3S1, APEX1, APOO, ARHGDIA, ARL3, ARMC7, ARPC1A, ARPC3, ARPC5L, ART5, ASTN2, ATOX1, ATP6V0C, ATP6V0D1, ATP6V0E1, ATP6V1C2, ATP6V1D, ATP6V1E1, ATP6V1G1, B9D1, BACC1, BAG6, BAMBI, BCL2L1, BID, BOD1, BRD7, BRF2, BRK1, BTF3, BTF3L4, C12orf43, C12orf57, C14orf119, C18orf21, C1QBP, C2orf76, C6orf52, C9orf85, CA4, CALM3, CALR, CAMLG, CCDC127, CCDC167, CCDC51, CCDC59, CCDC71, CCDC85B, CD63, CDC123, CDC26, CDC42EP4, CDIPT, CFL1, CGRRF1, CHCHD6, CIAPIN1, CLNS1A, CLP1, CLPTM1, CLPTM1L, CLTA, CNPPD1, COMMD3, COMMD6, COPS3, COPS7A, COPZ1, CORO1B, CRB3, CREB3, CRELD2, CRIPT, CSNK2A2, CSNK2B, CSRP2, CTSD, CUEDC2, CUTA, CUX1, CYB561D2, CYB5B, CYB5R3, CYCS, DAD1, DAP, DAXX, DBNL, DBP, DCTPP1, DDX50, DDX54, DHDDS, DHRS11, DHRS13, DHRS7, DIABLO, DNAJB12, DNAJC25-GNG10, DNAJC8, DNASE2, DNTTIP1, DNTTIP2, DPCD, DPH5, DPY30, DRG1, DTD1, DTNB, DTNBP1, DTWD1, DYNLL1, ECE2, EEF1A1, EEF1B2, EEF1D, EEF1E1, EEF1G, EEF2, EID2, EIF1, EIF1AD, EIF2B2, EIF2B5, EIF3D, EIF3E, EIF3F, EIF3G, EIF3H, EIF3K, EIF3L, EIF3M, EIF4A1, EIF4B, EIF5B, EMG1, EPHB4, ERAL1, ERCC1, ERCC2, ERGIC3, ERH, EXOC3, EXOSC5, EXOSC7, FABP2, FADD, FAF1, FAM204A, FARSA, FASTKD3, FBL, FEM1A, FKBPL, FLOT2, FRAT2, FTH1, FTL, FUNDC2, GAA, GABARAP, GANAB, GAPDH, GAR1, GATC, GDE1, GEMIN6, GGCT, GHDC, GMDS, GMPR2, GNB2, GNG10, GNG5, GNL1, GPANK1, GPI, GPN2, GPR108, GRWD1, GSTO2, GTF2A2, GTF2F1, GTF2F2, GTF3C6, HDGF, HEXA, HM13, HMGN2, HNRNPA0, HNRNPA1, HNRNPAB, HNRNPC, HNRNPL, HNRNPM, HPS6, HSD17B14, HYAL3, IER3IP1, IFT25, IFT38, IGBP1, IK, IKBKG, IL1R2, ILK, IMPA2, IMPDH2, ING2, ING4, INPP5A, INTS5, ISCA2, ISY1, JMJD6, KAT5, KATNA1, KCMF1, KDELR1, KIF9, KLHDC3, KLHDC8B, KLHDC9, KRT10, LAS1L, LIPT2, LMAN2, LRRC41, LRRC61, LSM1, LSM2, LSM3, LSM5, LSM6, LYRM4, MAD2L1BP, MAD2L2, MAGOH, MAGOHB, MANF, MAP2K5, MAPKAP1, MCTS1, MEA1, MED10, MED19, MED29, MED6, MED7, MED8, METTL2A, METTL5, MIF4GD, MNAT1, MORN2, MRPL10, MRPL11, MRPL17, MRPL18, MRPL22, MRPL45, MRPL47, MRPL49, MRPL51, MRPS10, MRPS12, MRPS16, MRPS18A, MRPS30, MRPS7, MT3, MTCH1, MTFP1, MTX2, MYBBP1A, MYL12B, MYL6, MYL6B, NACA, NANOS1, NANS, NDUFAF2, NEDD8, NEDD8-MDP1, NFKBIL1, NFU1, NGDN, NGRN, NHERF1, NHLRC1, NHP2, NINJ2, NME1, NME1-NME2, NME2, NOB1, NOL7, NOP10, NPM3, NSA2, NSFL1C, NSUN4, NUDCD2, NUDT18, NUDT19, NUDT3, NUDT4, NUDT5, NUP35, NXT1, OAZ1, ORAI1, ORMDL2, OST4, P2RY2, P4HB, PABPC4, PANK2, PCBP2, PDCD2, PDIA3, PDIA4, PDLIM1, PDRG1, PES1, PET117, PFDN5, PFN1, PGAM5, PHB1, PHF23, PHF5A, PITPNC1, PLOD1, POLE4, POLR1D, POLR2D, POLR2G, POLR3K, POP4, PPA1, PPIA, PPIC, PPM1G, PPP1R11, PPP1R7, PPP2R1A, PRDX1, PRKAB1, PRMT1, PRPF19, PRPF6, PRPSAP1, PRR13, PSMA1, PSMA4, PSMA6, PSMB2, PSMB5, PSMD3, PSMD7, PSMD8, PSMD9, PSME1, PSMG2, PTMA, PTRH2, PTRHD1, RABAC1, RABEPK, RABGGTB, RAMP1, RANBP1, RAP1B, RBM14-RBM4, RBM22, RBM4, REXO2, RFC2, RFESD, RHEB, RHOC, RIOK2, RNASEK, RNF10, RNF121, RNF40, RNH1, RPA2, RPF1, RPF2, RPL10, RPL10A, RPL11, RPL12, RPL13, RPL13A, RPL14, RPL15, RPL17, RPL18, RPL18A, RPL19, RPL21, RPL22, RPL22L1, RPL23, RPL23A, RPL24, RPL26, RPL26L1, RPL27, RPL27A, RPL28, RPL29, RPL3, RPL30, RPL31, RPL32, RPL34, RPL35, RPL35A, RPL36, RPL36A, RPL36A-HNRNPH2, RPL37, RPL37A, RPL38, RPL39, RPL4, RPL41, RPL5, RPL6, RPL7, RPL7A, RPL8, RPLP0, RPLP1, RPLP2, RPN1, RPP30, RPP38, RPP40, RPS10, RPS10-NUDT3, RPS11, RPS12, RPS13, RPS14, RPS15, RPS15A, RPS16, RPS17, RPS18, RPS19, RPS2, RPS20, RPS21, RPS23, RPS24, RPS25, RPS26, RPS27, RPS27A, RPS28, RPS29, RPS3, RPS3A, RPS4X, RPS5, RPS6, RPS7, RPS8, RPS9, RPSA, RRP36, RSL1D1, RSL24D1, S100A1, SAMM50, SARNP, SDF2, SDF2L1, SDHAF2, SEC11A, SEC13, SEC22A, SEC61G, SENP3, SF3B2, SFT2D3, SFXN4, SHISA5, SLC22A6, SLC25A3, SLC25A33, SLC35B1, SLC35B2, SLC39A7, SLC61A1, SMARCD2, SMN1, SMN2, SMS, SNF8, SNRPB, SNRPB2, SNRPC, SNRPD1, SNRPD2, SNRPD3, SNRPG, SNRPN, SNUPN, SNURF, SNX17, SNX5, SOAT2, SPAG4, SPATA24, SPCS1, SPCS2, SPMIP6, SREK1IP1, SRP14, SRP19, SRPRB, SRR, SRRD, SRSF3, SRSF9, SSBP1, SSR4, STX8, SUMF1, SUMO2, SUMO3, SUPT4H1, SYF2, SYS1, TAF12, TAF15, TAF9, TALDO1, TBC1D22A, TBC1D7, TBCA, TBL2, TDP2, TERF2, TFG, TFIP11, THAP11, THG1L, THOC7, TIMCC, TIMM22, TIMM9, TIMMDC1, TINF2, TMED9, TMEM101, TMEM11, TMEM147, TMEM14A, TMEM14B, TMEM14C, TMEM18, TMEM187, TMEM218, TMEM62, TMEM97, TMX2, TNIP1, TNNC1, TOMM22, TOMM5, TOMM6, TOMM7, TOX4, TP53RK, TPI1, TPRKB, TRAPPC1, TRAPPC4, TRIB3, TRIM54, TRIM8, TSEN34, TSPAN33, TSR1, TSR2, TTC1, TUBB2A, TWF2, TXN, TXNDC12, TXNDC17, TXNL1, TXNL4A, UBA52, UBAC2, UBE2D2, UBE2E3, UBE2L3, UBE2V1, UBIAD1, UBL7, UBTD1, UQCC4, UQCRH, USP5, VAC14, VAMP5, VAPA, VDAC2, VPS18, VPS25, VPS29, WARS2, WDR46, WDR70, WRNIP1, XTBD1, YBX1, YIPF1, YIPF3, YRDC, ZCRB1, ZFAND3, ZNF165, ZNF574, ZNF576, ZNF581, ZNHIT3
Column: Table2.xlsx-Table_S2-2-Unnamed_23

Genes (842): ABCG4, ACKR5, ACVR2A, ADAMTS1, ADAMTS13, ADAMTSL2, ADARB2, ADRA1B, ADRA2B, ADRB1, AGBL4, AHDC1, AKAP19, AKAP7, ALAS2, ALLC, AMD1, AMHR2, AMOT, AMOTL1, AMOTL2, ANGPTL1, ANK3, ANKRD53, ANKRD55, ANKS1A, ANO3, ANTXR2, AOC3, AP4S1, APLNR, AQP3, AQP4, ARAP2, ARF6, ARFIP1, ARHGAP10, ARHGAP20, ARHGAP24, ARHGEF33, ARK2C, ARMCX3, ARSJ, ARVCF, ASB1, ASTN1, ATF3, ATOH8, ATP13A4, ATP1B2, ATRNL1, AWAT2, B3GAT1, BACH2, BBS5, BCL3, BCO2, BDH2, BEND4, BEX1, BHLHE40, BMP10, BMP5, BMPER, BMPR1B, BMX, BNC1, BNIP2, BPI, BST1, BTBD19, BTG1, C11orf96, C14orf180, C1QTNF1, C1orf210, C21orf91, C2CD4B, C4orf33, C6orf141, C7, CAB39L, CALD1, CALM1, CALN1, CAMK2B, CAND2, CASR, CBFA2T3, CBLN2, CCBE1, CCDC3, CCDC68, CCK, CCL14, CCL21, CCL23, CCNL1, CD160, CD1D, CD207, CD276, CD300LG, CD4, CD5L, CD81, CDA, CDC50B, CDH19, CDH5, CDHR2, CDKN1A, CDR2, CEBPD, CETP, CFP, CFTR, CH25H, CHIC2, CHRM2, CHST4, CHST7, CHST9, CILP, CKMT2, CLDN10, CLEC1B, CLEC3B, CLEC4G, CLEC4M, CLN8, CLSTN2, CLXN, CMTM6, CNKSR1, CNTFR, CNTN1, CNTN3, CNTN4, COL11A2, COL20A1, COL25A1, COL28A1, COL6A6, COLEC10, COLEC11, CPAMD8, CPB1, CRHBP, CRP, CRYZL1, CSF3, CSRNP1, CSRP1, CTF1, CTSB, CTTNBP2, CX3CL1, CXCL12, CXCL14, CXCL2, CXCR1, CYB5D1, CYB5R2, CYFIP2, CYGB, CYS1, DACH1, DAPK1, DCBLD2, DCN, DCTD, DCTN6, DCUN1D3, DDB2, DDX5, DEFA1, DEFA1B, DEFA3, DEFB1, DGKE, DHX32, DIO3, DIRAS3, DLC1, DLG4, DLGAP2, DNAJB1, DNAJB4, DNALI1, DNASE1L3, DPP10, DPT, DSCAM, DSE, DSEL, DTX1, DUSP1, DUSP14, DUSP5, DUSP6, EBF4, ECE1, ECM1, EDN2, EDNRB, EFNB3, EGR1, EHD3, EIF4E, ELANE, EML1, ENC1, ENG, ENTREP2, EPAS1, EPB41L4A, EPCIP, EPHA2, EPHB1, EPO, ERBB4, ERG, ERVFRD-1, ESRRG, ETS2, EYA2, EZR, F8, FAM107A, FAM110C, FAM163A, FAM163B, FAM167B, FAM171A1, FAM180A, FAM3C, FAM86B1, FAM9B, FAS, FAT4, FBLN5, FBXO16, FCGR2B, FCN2, FCN3, FES, FEZ1, FGD4, FGF23, FGFR1OP2, FGFR2, FHL1, FKBP7, FLT4, FMO2, FOS, FOSB, FOXD3, FOXO1, FOXP2, FREM1, FREM2, FRMD4A, FRMD4B, FRMD6, FUT6, FXYD6, FXYD7, FZD8, GABRA5, GABRB3, GABRP, GADD45B, GALNT14, GALNT9, GALNTL6, GATA5, GATA6, GBP1, GDF15, GDF2, GDF6, GFRA2, GGT1, GGT5, GLP2R, GNA14, GNG12, GNRH2, GP5, GP6, GPC1, GPM6A, GPR162, GPR180, GPR83, GPRASP1, GRIK3, GRM8, GSPT2, GSTM2, GSTM5, HAMP, HAND2, HBA1, HBA2, HBB, HBG2, HCN1, HDC, HECW2, HGF, HHIP, HMGCLL1, HPGD, HPS5, HS3ST3A1, HTR2B, ID1, ID2, IER2, IFITM10, IFITM2, IFT46, IGF2, IGFBP3, IGLON5, IGSF10, IGSF9, IL13, IL13RA2, IL18R1, IL1R1, IL1RAPL2, IL1RN, IL33, IL33R, IL4R, INF2, INMT, INPP1, INPP5B, INS-IGF2, INTS10, IRF2BPL, IRF8, ITFG2, ITGA9, ITGAD, ITLN1, JDP2, JUN, JUNB, KAZN, KBTBD11, KCNAB3, KCNE1, KCNH7, KCNJ15, KCNJ16, KCNK17, KCNK3, KCNK5, KCNMA1, KCNN2, KDM6B, KDR, KIAA0040, KIF13B, KIF19, KIRREL3, KLF10, KLF4, KLF6, KLF8, KLHL3, KLHL33, KLHL36, KLRF1, KRT27, KRT8, KYNU, L3MBTL3, LAMB2, LCN15, LDB2, LDLR, LGI1, LGR6, LHX2, LIFR, LILRB5, LIMCH1, LIPN, LONRF1, LONRF2, LRAT, LRRC19, LRRC4, LRRC43, LRRC4C, LRRC55, LRRC70, LRRK2, LRRN1, LRRN3, LTBP3, LTK, LY6E, LYPD2, LYVE1, LZTFL1, MAFF, MAFK, MAGEH1, MAN1C1, MAP2K1, MAP2K3, MAP2K4, MAP3K5, MARCO, MBNL2, MBP, MCC, MCL1, MEGF10, MFAP4, MFSD2A, MGLL, MIDN, MIS12, MMRN1, MRC1, MRGPRF, MRO, MT1A, MT1E, MT1F, MT1G, MT1H, MT1M, MT1X, MT2A, MTHFD2L, MTUS2, MUC6, MYCT1, MYD88, MYH10, MYL11, MYL3, MYO10, MYO1E, MYOC, MYOM2, MYOT, NAAA, NAALAD2, NAALADL2, NAB2, NAP1L5, NAV2, NCALD, NCAM1, NCAM2, NCKAP5, NCOA7, NCOR1, NDEL1, NDNF, NDST3, NEBL, NFE2L2, NFIL3, NFKBIA, NFKBIZ, NGFR, NKAPL, NKX3-1, NLGN4X, NME5, NMUR1, NOS1, NOSTRIN, NPC1L1, NPR1, NPR3, NPTX2, NPY1R, NPY5R, NR2F1, NR4A1, NR4A2, NR4A3, NRN1, NRXN1, NSUN7, NTF3, NTN4, NTSR1, NUDT10, NXF3, OBSL1, OIT3, OLFM1, OLFML1, OLFML3, OSBPL1A, OSBPL9, P2RX6, P4HTM, PABPN1L, PADI4, PAMR1, PBX1, PCDH15, PCDH19, PCDH9, PCOLCE, PCSK2, PDE2A, PDE7B, PDE8B, PDGFC, PDGFRA, PDLIM2, PDZRN4, PELI2, PGA5, PGLYRP1, PGM5, PGR, PHACTR3, PHKA1, PHLDA1, PHLDB2, PICALM, PIM3, PITPNA, PITPNM3, PKHD1, PKHD1L1, PLA2G5, PLA2R1, PLAC8, PLCL2, PLCXD3, PLD1, PLEKHA4, PLEKHG1, PLK2, PLK3, PLP1, PLSCR4, PLXNA4, PM20D1, PMP2, PNP, PNPLA5, PNRC1, POU5F1B, POU6F1, PPBP, PPFIBP1, PPP1R12B, PPP2R2A, PPP3CA, PPRC1, PRCD, PRCP, PRICKLE2, PRIMA1, PRKAR2B, PRNP, PROK2, PRRG2, PRSS8, PRTN3, PRUNE2, PTGS2, PTH1R, PTN, PTPRB, PTPRS, PTPRT, PVALB, PYROXD2, PZP, RAB20, RAB27A, RABEP1, RAMP3, RAPGEF5, RARB, RASD1, RASGEF1B, RASGEF1C, RASIP1, RASL11A, RASSF9, RBMS1, RBMS3, RBP1, RBPMS, RCBTB2, RCHY1, RECK, REEP1, RELN, RET, RFPL1, RFPL2, RGPD4, RGS3, RGS7BP, RIC3, RIMBP2, RIPK4, RNASE7, RND3, RNF180, RNF212, ROBO4, ROPN1L, RPS6KA6, RSPH10B, RSPH10B2, RSPO1, RSPO3, RUSC2, RXFP1, S100A12, S1PR5, SACK1F, SAMD11, SAMD12, SAMD4A, SAMD5, SAT1, SATB1, SAV1, SCARA5, SCARF1, SCGB3A1, SCN11A, SCN3A, SCN7A, SDC4, SDCBP2, SDR42E1, SELE, SELP, SEMA3D, SEMA4C, SEMA5A, SEMA6D, SERPINB8, SERPINB9, SERPINE1, SERTAD1, SETBP1, SFRP1, SFRP5, SFTPD, SGCD, SGCZ, SGMS2, SGPP1, SH2D1B, SH3BP2, SH3BP5, SH3GL2, SH3RF1, SH3TC1, SH3YL1, SHB, SHE, SHROOM3, SIGLEC11, SIK1, SKAP1, SLAIN1, SLC12A4, SLC14A1, SLC16A4, SLC17A8, SLC20A1, SLC26A5, SLC27A6, SLC38A2, SLC39A12, SLC39A2, SLC45A3, SLC4A1, SLC4A10, SLC4A4, SLC5A1, SLC5A7, SLC6A11, SLC6A19, SLC7A4, SLCO4C1, SLITRK2, SLITRK6, SLPI, SMAD6, SMAD9, SMPD3, SNAPC5, SOCS2, SOCS3, SOX10, SOX6, SOX7, SPATA18, SPIC, SPRY2, SPRY4, SPSB4, SRPX, SRSF8, SSTR2, ST6GAL2, ST6GALNAC3, ST8SIA3, ST8SIA6, STAB2, STEAP4, STS, SULF2, SVEP1, SYN1, SYNE1, SYNE2, SYT10, SYTL5, TAC1, TACSTD2, TAL1, TANK, TBC1D10A, TBX20, TBXA2R, TCEAL2, TCF21, TDRD1, TECTA, TEK, TEKTIP1, TERF2IP, TFPI2, TGFBR3, TGM2, TH, THSD4, TIAM1, TIMD4, TJP2, TJP3, TLE4, TMEM100, TMEM121, TMEM132C, TMEM132E, TMEM139, TMEM154, TMEM184A, TMEM217, TMEM26, TMEM45A, TMEM47, TNFRSF10D, TNFRSF11B, TNFRSF1A, TNIK, TNN, TNNI3K, TNS1, TNXB, TRA2B, TRAM2, TRANK1, TRIB1, TRIM10, TRIM13, TRIM15, TRPV3, TRPV4, TRPV6, TSC22D2, TSC22D3, TSLP, TSPAN12, TSPAN7, TSPYL5, TTC19, TTC39B, TTC7B, TUSC1, TXK, UBE2G1, UNC5CL, USP15, USP44, USP51, UST, VIPR1, VIPR2, VMO1, VNN1, VSIG2, VWA3B, WASF3, WDR17, WDR64, WDR72, WLS, WNT11, WNT2, YAF2, YPEL2, ZAN, ZC3H12A, ZDBF2, ZFP3, ZFP36, ZFPM2, ZFYVE28, ZMAT3, ZNF132, ZNF160, ZNF334, ZNF347, ZNF471, ZNF502, ZNF667, ZNF878, ZNF879, ZSCAN18, ZSWIM6, ZZEF1
Column: Table2.xlsx-Table_S2-2-Unnamed_24

Genes (843): ABCG4, ACKR5, ACVR2A, ADAMTS1, ADAMTS13, ADAMTSL2, ADARB2, ADRA1B, ADRA2B, ADRB1, AGBL4, AHDC1, AKAP19, AKAP7, ALAS2, ALLC, AMD1, AMHR2, AMOT, AMOTL1, AMOTL2, ANGPTL1, ANK3, ANKRD53, ANKRD55, ANKS1A, ANO3, ANTXR2, AOC3, AP4S1, APLNR, AQP3, AQP4, ARAP2, ARF6, ARFIP1, ARHGAP10, ARHGAP20, ARHGAP24, ARHGEF33, ARK2C, ARMCX3, ARSJ, ARVCF, ASB1, ASTN1, ATF3, ATOH8, ATP13A4, ATP1B2, ATRNL1, AWAT2, B3GAT1, BACH2, BBS5, BCL3, BCO2, BDH2, BEND4, BEX1, BHLHE40, BMP10, BMP5, BMPER, BMPR1B, BMX, BNC1, BNIP2, BPI, BST1, BTBD19, BTG1, C11orf96, C14orf180, C1QTNF1, C1orf210, C21orf91, C2CD4B, C4orf33, C6orf141, C7, CAB39L, CALD1, CALM1, CALN1, CAMK2B, CAND2, CASR, CBFA2T3, CBLN2, CCBE1, CCDC3, CCDC68, CCK, CCL14, CCL21, CCL23, CCNL1, CD160, CD1D, CD207, CD276, CD300LG, CD4, CD5L, CD81, CDA, CDC50B, CDH19, CDH5, CDHR2, CDKN1A, CDR2, CEBPD, CETP, CFP, CFTR, CH25H, CHIC2, CHRM2, CHST4, CHST7, CHST9, CILP, CKMT2, CLDN10, CLEC1B, CLEC3B, CLEC4G, CLEC4M, CLN8, CLSTN2, CLXN, CMTM6, CNKSR1, CNTFR, CNTN1, CNTN3, CNTN4, COL11A2, COL20A1, COL25A1, COL28A1, COL6A6, COLEC10, COLEC11, CPAMD8, CPB1, CRHBP, CRP, CRYZL1, CSF3, CSRNP1, CSRP1, CTF1, CTSB, CTTNBP2, CX3CL1, CXCL12, CXCL14, CXCL2, CXCR1, CYB5D1, CYB5R2, CYFIP2, CYGB, CYS1, DACH1, DAPK1, DCBLD2, DCN, DCTD, DCTN6, DCUN1D3, DDB2, DDX5, DEFA1, DEFA1B, DEFA3, DEFB1, DGKE, DHX32, DIO3, DIRAS3, DLC1, DLG4, DLGAP2, DNAJB1, DNAJB4, DNALI1, DNASE1L3, DPP10, DPT, DSCAM, DSE, DSEL, DTX1, DUSP1, DUSP14, DUSP5, DUSP6, EBF4, ECE1, ECM1, EDN2, EDNRB, EFNB3, EGR1, EHD3, EIF4E, ELANE, EML1, ENC1, ENG, ENTREP2, EPAS1, EPB41L4A, EPCIP, EPHA2, EPHB1, EPO, ERBB4, ERG, ERVFRD-1, ESRRG, ETS2, EYA2, EZR, F8, FAM107A, FAM110C, FAM163A, FAM163B, FAM167B, FAM171A1, FAM180A, FAM3C, FAM86B1, FAM9B, FAS, FAT4, FBLN5, FBXO16, FCGR2B, FCN2, FCN3, FES, FEZ1, FGD4, FGF23, FGFR1OP2, FGFR2, FHL1, FKBP7, FLT4, FMO2, FOS, FOSB, FOXD3, FOXO1, FOXP2, FREM1, FREM2, FRMD4A, FRMD4B, FRMD6, FUT6, FXYD6, FXYD7, FZD8, GABRA5, GABRB3, GABRP, GADD45B, GALNT14, GALNT9, GALNTL6, GATA5, GATA6, GBP1, GDF15, GDF2, GDF6, GFRA2, GGT1, GGT5, GLP2R, GNA14, GNG12, GNRH2, GP5, GP6, GPC1, GPM6A, GPR162, GPR180, GPR83, GPRASP1, GRIK3, GRM8, GSPT2, GSTM2, GSTM5, HAMP, HAND2, HBA1, HBA2, HBB, HBG2, HCN1, HDC, HECW2, HGF, HHIP, HMGCLL1, HPGD, HPS5, HS3ST3A1, HTR2B, ID1, ID2, IER2, IFITM10, IFITM2, IFT46, IGF2, IGFBP3, IGLON5, IGSF10, IGSF9, IL13, IL13RA2, IL18R1, IL1R1, IL1RAPL2, IL1RN, IL33, IL33R, IL4R, INF2, INMT, INPP1, INPP5B, INS-IGF2, INTS10, IRF2BPL, IRF8, ITFG2, ITGA9, ITGAD, ITLN1, JDP2, JUN, JUNB, KAZN, KBTBD11, KCNAB3, KCNE1, KCNH7, KCNJ15, KCNJ16, KCNK17, KCNK3, KCNK5, KCNMA1, KCNN2, KDM6B, KDR, KIAA0040, KIF13B, KIF19, KIRREL3, KLF10, KLF4, KLF6, KLF8, KLHL3, KLHL33, KLHL36, KLRF1, KRT27, KRT8, KYNU, L3MBTL3, LAMB2, LCN15, LDB2, LDLR, LGI1, LGR6, LHX2, LIFR, LILRB5, LIMCH1, LIPN, LONRF1, LONRF2, LRAT, LRRC19, LRRC4, LRRC43, LRRC4C, LRRC55, LRRC70, LRRK2, LRRN1, LRRN3, LTBP3, LTK, LY6E, LYPD2, LYVE1, LZTFL1, MAFF, MAFK, MAGEH1, MAN1C1, MAP2K1, MAP2K3, MAP2K4, MAP3K5, MARCO, MBNL2, MBP, MCC, MCL1, MEGF10, MFAP4, MFSD2A, MGLL, MIDN, MIS12, MMRN1, MRC1, MRGPRF, MRO, MT1A, MT1E, MT1F, MT1G, MT1H, MT1M, MT1X, MT2A, MTHFD2L, MTUS2, MUC6, MYCT1, MYD88, MYH10, MYL11, MYL3, MYO10, MYO1E, MYOC, MYOM2, MYOT, NAAA, NAALAD2, NAALADL2, NAB2, NAP1L5, NAV2, NCALD, NCAM1, NCAM2, NCKAP5, NCOA7, NCOR1, NDEL1, NDNF, NDST3, NEBL, NFE2L2, NFIL3, NFKBIA, NFKBIZ, NGFR, NKAPL, NKX3-1, NLGN4X, NME5, NMUR1, NOS1, NOSTRIN, NPBWR1, NPC1L1, NPR1, NPR3, NPTX2, NPY1R, NPY5R, NR2F1, NR4A1, NR4A2, NR4A3, NRN1, NRXN1, NSUN7, NTF3, NTN4, NTSR1, NUDT10, NXF3, OBSL1, OIT3, OLFM1, OLFML1, OLFML3, OSBPL1A, OSBPL9, P2RX6, P4HTM, PABPN1L, PADI4, PAMR1, PBX1, PCDH15, PCDH19, PCDH9, PCOLCE, PCSK2, PDE2A, PDE7B, PDE8B, PDGFC, PDGFRA, PDLIM2, PDZRN4, PELI2, PGA5, PGLYRP1, PGM5, PGR, PHACTR3, PHKA1, PHLDA1, PHLDB2, PICALM, PIM3, PITPNA, PITPNM3, PKHD1, PKHD1L1, PLA2G5, PLA2R1, PLAC8, PLCL2, PLCXD3, PLD1, PLEKHA4, PLEKHG1, PLK2, PLK3, PLP1, PLSCR4, PLXNA4, PM20D1, PMP2, PNP, PNPLA5, PNRC1, POU5F1B, POU6F1, PPBP, PPFIBP1, PPP1R12B, PPP2R2A, PPP3CA, PPRC1, PRCD, PRCP, PRICKLE2, PRIMA1, PRKAR2B, PRNP, PROK2, PRRG2, PRSS8, PRTN3, PRUNE2, PTGS2, PTH1R, PTN, PTPRB, PTPRS, PTPRT, PVALB, PYROXD2, PZP, RAB20, RAB27A, RABEP1, RAMP3, RAPGEF5, RARB, RASD1, RASGEF1B, RASGEF1C, RASIP1, RASL11A, RASSF9, RBMS1, RBMS3, RBP1, RBPMS, RCBTB2, RCHY1, RECK, REEP1, RELN, RET, RFPL1, RFPL2, RGPD4, RGS3, RGS7BP, RIC3, RIMBP2, RIPK4, RNASE7, RND3, RNF180, RNF212, ROBO4, ROPN1L, RPS6KA6, RSPH10B, RSPH10B2, RSPO1, RSPO3, RUSC2, RXFP1, S100A12, S1PR5, SACK1F, SAMD11, SAMD12, SAMD4A, SAMD5, SAT1, SATB1, SAV1, SCARA5, SCARF1, SCGB3A1, SCN11A, SCN3A, SCN7A, SDC4, SDCBP2, SDR42E1, SELE, SELP, SEMA3D, SEMA4C, SEMA5A, SEMA6D, SERPINB8, SERPINB9, SERPINE1, SERTAD1, SETBP1, SFRP1, SFRP5, SFTPD, SGCD, SGCZ, SGMS2, SGPP1, SH2D1B, SH3BP2, SH3BP5, SH3GL2, SH3RF1, SH3TC1, SH3YL1, SHB, SHE, SHROOM3, SIGLEC11, SIK1, SKAP1, SLAIN1, SLC12A4, SLC14A1, SLC16A4, SLC17A8, SLC20A1, SLC26A5, SLC27A6, SLC38A2, SLC39A12, SLC39A2, SLC45A3, SLC4A1, SLC4A10, SLC4A4, SLC5A1, SLC5A7, SLC6A11, SLC6A19, SLC7A4, SLCO4C1, SLITRK2, SLITRK6, SLPI, SMAD6, SMAD9, SMPD3, SNAPC5, SOCS2, SOCS3, SOX10, SOX6, SOX7, SPATA18, SPIC, SPRY2, SPRY4, SPSB4, SRPX, SRSF8, SSTR2, ST6GAL2, ST6GALNAC3, ST8SIA3, ST8SIA6, STAB2, STEAP4, STS, SULF2, SVEP1, SYN1, SYNE1, SYNE2, SYT10, SYTL5, TAC1, TACSTD2, TAL1, TANK, TBC1D10A, TBX20, TBXA2R, TCEAL2, TCF21, TDRD1, TECTA, TEK, TEKTIP1, TERF2IP, TFPI2, TGFBR3, TGM2, TH, THSD4, TIAM1, TIMD4, TJP2, TJP3, TLE4, TMEM100, TMEM121, TMEM132C, TMEM132E, TMEM139, TMEM154, TMEM184A, TMEM217, TMEM26, TMEM45A, TMEM47, TNFRSF10D, TNFRSF11B, TNFRSF1A, TNIK, TNN, TNNI3K, TNS1, TNXB, TRA2B, TRAM2, TRANK1, TRIB1, TRIM10, TRIM13, TRIM15, TRPV3, TRPV4, TRPV6, TSC22D2, TSC22D3, TSLP, TSPAN12, TSPAN7, TSPYL5, TTC19, TTC39B, TTC7B, TUSC1, TXK, UBE2G1, UNC5CL, USP15, USP44, USP51, UST, VIPR1, VIPR2, VMO1, VNN1, VSIG2, VWA3B, WASF3, WDR17, WDR64, WDR72, WLS, WNT11, WNT2, YAF2, YPEL2, ZAN, ZC3H12A, ZDBF2, ZFP3, ZFP36, ZFPM2, ZFYVE28, ZMAT3, ZNF132, ZNF160, ZNF334, ZNF347, ZNF471, ZNF502, ZNF667, ZNF878, ZNF879, ZSCAN18, ZSWIM6, ZZEF1
Column: Table2.xlsx-Table_S2-2-Unnamed_25

Genes (344): ABHD14A, ABHD8, ACO2, ACOT8, AIP, AK1, ALKBH2, ALKBH7, AP2S1, APRT, ARFGAP2, ARG2, ARL6IP4, ASPSCR1, ATAD3A, AURKAIP1, BABAM1, BLOC1S1, BNIP1, BRI3, C19orf53, C19orf73, C1orf122, C1orf174, C1orf50, C22orf15, CAMTA1, CARHSP1, CDC34, CENPV, CHCHD1, CHCHD10, CHCHD5, CHID1, CHMP2A, CHMP6, CHURC1-FNTB, CIB1, CINP, CISD3, CLPP, CNPY3, COMMD1, COMTD1, COX16, COX17, COX4I1, COX5B, COX6A1, COX6B1, COX7B, CWC15, DERL2, DHPS, DNAJC11, DNAJC17, DNAJC30, DNPEP, DUS1L, DUS3L, DVL1, ECSIT, EDF1, EEFSEC, EIF3I, EIF4E2, EIF4EBP3, EIF5A, EIF6, ELOF1, EPN1, ESRRA, ETV2, FAM174A, FAM32A, FAU, FBXL15, FBXW5, FIS1, FKBP2, FKBP3, FRA10AC1, GADD45GIP1, GALE, GFER, GLRX2, GNPTG, GPS1, GPX1, GPX4, GSS, GTF2H5, GTF3A, HDAC3, HDDC3, HEBP2, HEXIM2, HIGD2A, HSBP1L1, HSD3B7, HYI, IDH3B, IFRD2, IFT43, IMP3, IMP4, IRF2BP1, JMJD8, KEAP1, KIAA2013, LENG1, LONP1, LRRC47, LRWD1, LSM10, LSM7, MAD1L1, MAGIX, MAP2K7, MAP3K11, MCAT, MDP1, MECR, MED16, MON1A, MPG, MPND, MRPL12, MRPL14, MRPL20, MRPL21, MRPL23, MRPL27, MRPL28, MRPL36, MRPL38, MRPL4, MRPL41, MRPL43, MRPL48, MRPL52, MRPL53, MRPL54, MRPS15, MRPS24, MRPS26, MRPS34, MRPS5, MRPS9, MSRB2, MTIF3, MZT2A, MZT2B, NADK, NDUFA1, NDUFA11, NDUFA12, NDUFA13, NDUFA2, NDUFA3, NDUFA6, NDUFA7, NDUFA8, NDUFAB1, NDUFAF3, NDUFB1, NDUFB10, NDUFB11, NDUFB4, NDUFB7, NDUFB8, NDUFC1, NDUFS3, NDUFS5, NDUFS6, NDUFS7, NDUFS8, NDUFV1, NFKBIB, NME4, NOC2L, NOL9, NOSIP, NR2F6, NSMCE1, NTHL1, NUBP2, NUDC, NUDT16L1, NUDT8, OXA1L, PAAF1, PAF1, PARD6A, PEF1, PEX10, PEX16, PGLS, PHLDB3, PIGH, PIH1D1, PIN1, PIN4, PITHD1, POLD2, POLD4, POLDIP2, POLR2E, POLR2F, POLR2I, POLR2J, POLR2L, POLR3H, POLRMT, POP7, PPP4C, PRKCSH, PSMB3, PSMC3, PSMG4, RAB11B, RAC3, RAD23A, RBFA, RER1, RFNG, RHBDD2, RHOD, RNF126, RNF181, ROGDI, ROMO1, RPL36AL, RPUSD2, RRP8, RSAD1, SAFB, SAP18, SCAND1, SCRN2, SCYL1, SDF4, SDHAF1, SEC61B, SERF2, SERINC2, SH3GL1, SIL1, SIVA1, SLC19A1, SLC2A4RG, SLIRP, SNRNP25, SNTA1, SPR, SS18L2, SSU72, ST3GAL3, STAP2, STK16, STUB1, STX5, SUPV3L1, SURF1, SURF2, SYNJ2BP-COX16, TAF6L, TBC1D17, TBL3, TECR, TEN1, TEX264, THAP3, THAP4, THAP7, THOP1, TIMM10, TIMM13, TIMM23, TIMM44, TIMM8B, TMED1, TMEM120A, TMEM126A, TMEM134, TMEM141, TMEM150A, TMEM161A, TMEM186, TMEM205, TMEM208, TMEM219, TMEM222, TMEM223, TMEM42, TMEM52, TMEM60, TOM1, TRAPPC2L, TRAPPC3, TRAPPC5, TRAPPC6A, TSFM, TSLIG1, TUFM, TXN2, UBE2F, UBE2J2, UBL5, UBXN6, UQCR10, UQCR11, UQCRQ, URGCP-MRPS24, UROD, USE1, USF2, UXT, VCF2, VPS37D, VTI1B, WBP2, WDR18, WDR25, WDR45, WDR83, XAB2, YBEY, YIF1A, ZDHHC18, ZFAND2B, ZFYVE19, ZNF358, ZNF408, ZNF444, ZNF511, ZNF524, ZNF575, ZNF593, ZNF653, ZNF771, ZNF784, ZNHIT1, ZNHIT2
Column: Table2.xlsx-Table_S2-2-Unnamed_26

Genes (345): ABHD14A, ABHD8, ACO2, ACOT8, AIP, AK1, ALKBH2, ALKBH7, AP2S1, APRT, ARFGAP2, ARG2, ARL6IP4, ASPSCR1, ATAD3A, AURKAIP1, BABAM1, BLOC1S1, BNIP1, BRI3, C19orf53, C19orf73, C1orf122, C1orf174, C1orf50, C22orf15, CAMTA1, CARHSP1, CDC34, CENPV, CHCHD1, CHCHD10, CHCHD5, CHID1, CHMP2A, CHMP6, CHURC1-FNTB, CIB1, CINP, CISD3, CLPP, CNPY3, COMMD1, COMTD1, COX16, COX17, COX4I1, COX5B, COX6A1, COX6B1, COX7B, CWC15, DERL2, DHPS, DNAJC11, DNAJC17, DNAJC30, DNPEP, DUS1L, DUS3L, DVL1, ECSIT, EDF1, EEFSEC, EIF3I, EIF4E2, EIF4EBP3, EIF5A, EIF6, ELOF1, EPN1, ESRRA, ETV2, FAM174A, FAM32A, FAU, FBXL15, FBXW5, FIS1, FKBP2, FKBP3, FRA10AC1, GADD45GIP1, GALE, GFER, GLRX2, GNPTG, GPS1, GPX1, GPX4, GSS, GTF2H5, GTF3A, HDAC3, HDDC3, HEBP2, HEXIM2, HIGD2A, HSBP1L1, HSD3B7, HYI, IDH3B, IFRD2, IFT43, IMP3, IMP4, IRF2BP1, JMJD8, KEAP1, KIAA2013, LENG1, LONP1, LRRC47, LRTOMT, LRWD1, LSM10, LSM7, MAD1L1, MAGIX, MAP2K7, MAP3K11, MCAT, MDP1, MECR, MED16, MON1A, MPG, MPND, MRPL12, MRPL14, MRPL20, MRPL21, MRPL23, MRPL27, MRPL28, MRPL36, MRPL38, MRPL4, MRPL41, MRPL43, MRPL48, MRPL52, MRPL53, MRPL54, MRPS15, MRPS24, MRPS26, MRPS34, MRPS5, MRPS9, MSRB2, MTIF3, MZT2A, MZT2B, NADK, NDUFA1, NDUFA11, NDUFA12, NDUFA13, NDUFA2, NDUFA3, NDUFA6, NDUFA7, NDUFA8, NDUFAB1, NDUFAF3, NDUFB1, NDUFB10, NDUFB11, NDUFB4, NDUFB7, NDUFB8, NDUFC1, NDUFS3, NDUFS5, NDUFS6, NDUFS7, NDUFS8, NDUFV1, NFKBIB, NME4, NOC2L, NOL9, NOSIP, NR2F6, NSMCE1, NTHL1, NUBP2, NUDC, NUDT16L1, NUDT8, OXA1L, PAAF1, PAF1, PARD6A, PEF1, PEX10, PEX16, PGLS, PHLDB3, PIGH, PIH1D1, PIN1, PIN4, PITHD1, POLD2, POLD4, POLDIP2, POLR2E, POLR2F, POLR2I, POLR2J, POLR2L, POLR3H, POLRMT, POP7, PPP4C, PRKCSH, PSMB3, PSMC3, PSMG4, RAB11B, RAC3, RAD23A, RBFA, RER1, RFNG, RHBDD2, RHOD, RNF126, RNF181, ROGDI, ROMO1, RPL36AL, RPUSD2, RRP8, RSAD1, SAFB, SAP18, SCAND1, SCRN2, SCYL1, SDF4, SDHAF1, SEC61B, SERF2, SERINC2, SH3GL1, SIL1, SIVA1, SLC19A1, SLC2A4RG, SLIRP, SNRNP25, SNTA1, SPR, SS18L2, SSU72, ST3GAL3, STAP2, STK16, STUB1, STX5, SUPV3L1, SURF1, SURF2, SYNJ2BP-COX16, TAF6L, TBC1D17, TBL3, TECR, TEN1, TEX264, THAP3, THAP4, THAP7, THOP1, TIMM10, TIMM13, TIMM23, TIMM44, TIMM8B, TMED1, TMEM120A, TMEM126A, TMEM134, TMEM141, TMEM150A, TMEM161A, TMEM186, TMEM205, TMEM208, TMEM219, TMEM222, TMEM223, TMEM42, TMEM52, TMEM60, TOM1, TRAPPC2L, TRAPPC3, TRAPPC5, TRAPPC6A, TSFM, TSLIG1, TUFM, TXN2, UBE2F, UBE2J2, UBL5, UBXN6, UQCR10, UQCR11, UQCRQ, URGCP-MRPS24, UROD, USE1, USF2, UXT, VCF2, VPS37D, VTI1B, WBP2, WDR18, WDR25, WDR45, WDR83, XAB2, YBEY, YIF1A, ZDHHC18, ZFAND2B, ZFYVE19, ZNF358, ZNF408, ZNF444, ZNF511, ZNF524, ZNF575, ZNF593, ZNF653, ZNF771, ZNF784, ZNHIT1, ZNHIT2
Column: Table2.xlsx-Table_S2-2-Unnamed_27

Genes (212): ABLIM2, ACAN, ACER3, ACTG2, ADAMTS14, ADAMTS6, ADAMTS7, ADAMTS9, AIF1L, ALOX15B, ANGPT1, ANGPT2, ANO4, AP3M2, APCDD1L, APH1B, APOLD1, ARL15, ARMC2, ASAP1, ASAP2, ATP1A2, ATP6V0D2, AVPR2, B3GNT5, BCL6B, BICD1, BTBD10, C1orf198, CABP1, CACNA1S, CAPN11, CAPN2, CASQ2, CCDC112, CCDC85A, CCNG2, CD200, CD34, CDH13, CEP112, CEP68, CHIT1, CHN1, CHRNA1, CMTM1, COL15A1, COL21A1, COL4A1, COL4A2, COL5A2, COL9A1, COX4I2, COXFA4L2, CRLF3, CSPG4, CYTL1, DDIT4L, DENND5A, DIRAS1, DKK2, DLL4, DNAJB5, DNASE2B, DNM3, DOCK9, DPYSL4, DUSP18, DYRK2, EBF1, EBF2, EDIL3, EGFL6, ENOX1, ENTPD1, EXTL1, F2RL3, FAM124B, FAM162B, FAM171B, FAM81A, FHL5, FMNL3, FOXI2, FOXS1, GABRD, GAP43, GGN, GJA1, GJA5, GJC1, GLS, GNPDA2, GNPTAB, GPR176, GPR20, GPR63, GUCY1A2, HEY1, HIGD1B, HS3ST2, HTRA4, ITGA2, ITGAV, ITGB1, ITPRIPL2, IVNS1ABP, JAG2, KCNH4, KCNJ5, KCNN3, KIF5A, KITLG, KL, LAMA4, LEF1, LINGO1, LMOD1, LOXL2, LPAR4, LPL, LRP12, LRRC10B, LUZP1, LY6H, LZTS1, MCAM, MCF2L2, MCTP1, ME2, MECOM, MFGE8, MMP1, MMP10, MMP13, MPPED2, MRAS, MSX1, MYH9, N4BP3, NES, NETO2, NEURL1B, NOTCH3, NOX4, NRIP2, NSMAF, OLFML2A, OLFML2B, OR51E1, OR51E2, PABPC4L, PALLD, PAPSS1, PCDH17, PDE1C, PDGFA, PDGFB, PEA15, PGF, PHTF2, PIK3C2B, PLCE1, PLVAP, PLXDC1, PLXND1, PODXL, PRMT2IP, PRND, PRRX1, PRRX2, PTGER3, PTP4A3, PTPN12, RAB6B, RASD2, RASGRF2, RASL12, RASSF3, RFX8, RGMA, RGS5, RIT1, ROR1, SCG2, SCN4B, SEMA3G, SEMA5B, SFRP2, SH3PXD2B, SLC1A3, SLC35F1, SLC41A1, SLC45A1, SLCO1C1, SOX11, SPARCL1, SPOCK1, STC1, STC2, SWAP70, TBX2, THY1, TM4SF19, TMEM108, TMEM233, TMOD2, TMSB15A, TRIL, TRPC6, UBE2Q2, ZMIZ1
Column: Table2.xlsx-Table_S2-2-Unnamed_28; Table2.xlsx-Table_S2-2-Unnamed_29

Genes (226): ACP6, ADIPOR1, AGRP, AIDA, AKR1C3, ALG9, ANGEL2, ANKRD16, APH1A, AQP8, ARF1, ARL8A, ARV1, ATG10, ATP1B1, ATP6V0A1, B3GALNT2, B4GALT3, BAG2, BANF2, BBS4, BPNT1, C1orf226, C1orf74, C3orf18, C6orf47, C6orf89, C7orf25, CCNB3, CCNY, CCT3, CDS2, CFAP263, CKS1B, CLDN15, CNIH4, COG2, COG5, COL5A3, DAG1, DAP3, DBNDD1, DDB1, DET1, DHX30, DIS3L2, DOLK, DUSP3, EFNA1, EFNA4, EIF2AK1, EIF2D, ENAM, ESYT1, FAM120AOS, FAM20B, FAM78B, FBXO4, FDPS, FLAD1, FOXO4, FOXP1, FOXP4, FSAF1, GABPB2, GALNT11, GBA1, GCC1, GGPS1, GLB1, GLE1, GMPPB, GNPAT, GPATCH4, HARBI1, HARS2, HES5, HHAT, HRCT1, HTATIP2, IBA57, ILF2, IQSEC1, IRF2BP2, ITLN2, JKAMP, KBTBD4, KCNC2, KIFAP3, KLHL12, LMNA, LRFN3, LTAP1, LYPLAL1, LYSMD1, MAPKAPK2, MEF2D, METTL13, METTL18, METTL2B, MKRN1, MOCS3, MPZ, MRPL9, MRPS14, MTIF2, MTMR11, MTX1, NAA20, NCKIPSD, NHEJ1, NME7, NMNAT3, NMT1, NSL1, NUB1, NUCKS1, NUP133, NVL, OAZ3, OGDH, OTUD7B, PARS2, PBXIP1, PDCD11, PDE6D, PDK1, PELI3, PEX11B, PHOSPHO2, PIAS4, PIR, PKNOX1, POLR3C, PPP1R3F, PPP2R5A, PRAMEF4, PRCC, PRDM12, PRKAB2, PRSS54, PSEN2, PYGO2, RAB4A, RBM24, RBM8A, RBP7, RCOR3, RNPEP, RUFY1, SAP30L, SCAMP3, SCGB1D2, SEC22C, SEC24C, SETDB1, SF3B4, SFT2D2, SGPL1, SHC1, SLC25A44, SLC29A1, SLC2A4, SLC39A1, SLC48A1, SLC50A1, SMG7, SNAPIN, SNRPE, SPON2, SRP9, SRXN1, SSR2, SWT1, TACC2, TARS2, TATDN3, TAX1BP1, TBC1D9B, TCFL5, TEX22, TEX261, THADA, THUMPD3, TIGD6, TLE1, TLX1, TMCO1, TMEM117, TMEM127, TMEM169, TMEM183A, TNPO3, TOMM20, TPP1, TSEN15, TSNAX, TTLL12, TUBA3D, TXNDC5, TYW1, UBE2Q1, UBQLN4, UFC1, USP19, USP21, VAMP4, VPS72, WDR12, WDR33, WDR55, WNT3A, WWP2, ZC3H10, ZC3H8, ZDHHC9, ZNF174, ZNF2, ZNF343, ZNF385D, ZNF398, ZNF425, ZNF485, ZNF687, ZNF777, ZSCAN22
Column: Table2.xlsx-Table_S2-2-Unnamed_30

Genes (229): ACP6, ADIPOR1, AGRP, AIDA, AKR1C3, ALG9, ANGEL2, ANKRD16, APH1A, AQP8, ARF1, ARL8A, ARV1, ATG10, ATP1B1, ATP6V0A1, B3GALNT2, B4GALT3, BAG2, BANF2, BBS4, BPNT1, C1orf226, C1orf74, C3orf18, C6orf47, C6orf89, C7orf25, CCNB3, CCNY, CCT3, CDS2, CFAP263, CKS1B, CLDN15, CNIH4, COG2, COG5, COL5A3, DAG1, DAP3, DBNDD1, DDB1, DET1, DHX30, DIS3L2, DOLK, DUSP3, EFNA1, EFNA4, EIF2AK1, EIF2D, ENAM, ESYT1, FAM120AOS, FAM20B, FAM78B, FBXO4, FDPS, FLAD1, FOXO4, FOXP1, FOXP4, FSAF1, GABPB2, GALNT11, GBA1, GCC1, GGPS1, GLB1, GLE1, GMPPB, GNPAT, GPATCH4, HARBI1, HARS2, HES5, HHAT, HOMEZ, HRCT1, HTATIP2, IBA57, ILF2, IQSEC1, IRF2BP2, ITLN2, JKAMP, KBTBD4, KCNC2, KIFAP3, KLHL12, LMNA, LRFN3, LTAP1, LYPLAL1, LYSMD1, MAPKAPK2, MEF2D, METTL13, METTL18, METTL2B, MKRN1, MOCS3, MPZ, MRPL9, MRPS14, MTIF2, MTMR11, MTX1, NAA20, NCKIPSD, NHEJ1, NME7, NMNAT3, NMT1, NSL1, NUB1, NUCKS1, NUP133, NVL, OAZ3, OGDH, OTUD7B, PARS2, PBXIP1, PDCD11, PDE6D, PDK1, PELI3, PEX11B, PHOSPHO2, PIAS4, PIR, PKNOX1, POLR3C, PPP1R3F, PPP2R5A, PRAMEF4, PRCC, PRDM12, PRKAB2, PRSS54, PSEN2, PYGO2, RAB4A, RBM24, RBM8A, RBP7, RCOR3, RNPEP, RUFY1, SAP30L, SCAMP3, SCGB1D2, SCNM1, SEC22C, SEC24C, SETDB1, SF3B4, SFT2D2, SGPL1, SHC1, SLC25A44, SLC29A1, SLC2A4, SLC39A1, SLC48A1, SLC50A1, SMG7, SNAPIN, SNRPE, SPON2, SRP9, SRXN1, SSR2, SWT1, TACC2, TARS2, TATDN3, TAX1BP1, TBC1D9B, TBCE, TCFL5, TEX22, TEX261, THADA, THUMPD3, TIGD6, TLE1, TLX1, TMCO1, TMEM117, TMEM127, TMEM169, TMEM183A, TNPO3, TOMM20, TPP1, TSEN15, TSNAX, TTLL12, TUBA3D, TXNDC5, TYW1, UBE2Q1, UBQLN4, UFC1, USP19, USP21, VAMP4, VPS72, WDR12, WDR33, WDR55, WNT3A, WWP2, ZC3H10, ZC3H8, ZDHHC9, ZNF174, ZNF2, ZNF343, ZNF385D, ZNF398, ZNF425, ZNF485, ZNF687, ZNF777, ZSCAN22
Column: Table2.xlsx-Table_S2-2-Unnamed_31

Genes (129): ACSL6, ACTN2, ADCY8, ADIG, ALDH3A1, ANKFN1, AQP6, AXIN2, B3GALT1, BMP4, C1QTNF3, C1orf105, C9orf152, CACNB4, CDH22, CDK6, CNTNAP2, CORIN, CPLX2, CPPED1, CRIPTO, CRTAP, CSN2, CTNNA2, DKK4, DNAJC5G, DYNC1I1, EDARADD, EPHB2, FAM13C, FAM169A, FAM3B, FAM43A, FBXO31, GALR3, GIP, GLUL, GNAI1, GREB1, GRPR, HABP4, HAUS4, HHIPL2, HS3ST4, HS6ST1, IQCH, KCNU1, KLK2, KLK4, LGI3, LGR5, LIX1, LRRC52, LUZP2, MAP3K8, MID1, NEK3, NEK5, NFIX, NKD1, NOTUM, NXPH3, ODAM, PAGE4, PARD3B, PCP4, PHYHIPL, POLN, POLR3G, PREB, PRR5L, RASL10B, RGSL1, RHBDL3, RHBG, RHOBTB1, RNF43, RSPO2, RXRG, SEMA7A, SH3GL3, SHISA4, SLC12A1, SLC13A3, SLC14A2, SLC16A11, SLC16A12, SLC22A11, SLC22A12, SLC22A4, SLC30A2, SLC30A3, SLC38A11, SLC47A2, SLC5A6, SLC6A2, SLC6A7, SMYD2, SNTG1, SP5, SPACA1, SRGAP3, SULT4A1, SV2C, TBCK, TBX3, TBX4, TCEAL1, TCEAL4, TCF7, TEDDM1, THSD1, TMCC1, TNFRSF19, TOX3, TRIB2, TRPM3, TSEN2, TSPAN5, TTC9, USP54, VLDLR, VSTM4, WIF1, ZCCHC12, ZNF503, ZNF648, ZNF703, ZNRF3
Column: Table2.xlsx-Table_S2-2-Unnamed_32; Table2.xlsx-Table_S2-2-Unnamed_33

Paper: PMC11649653 (part 16 of 19)
